Paper: PMC8250131
Gene lists read by software from the paper's tables and supplementary files (Rummagene). Names were converted to human gene symbols, whatever the organism studied; row order is not kept.

Column: FEBS-288-5148.nxml--Name_prot
Genes (20): AFDN, DLG3, FRMPD4, GIPC1, HTRA1, LNX2, MAST2, NHERF1, NHERF4, PALS1, PARD3, PARD3B, PDZD2, PDZK1, PTPN13, RADIL, RGS3, RHPN2, SNX27, TJP1

Column: FEBS-288-5148.nxml--Name_gene
Genes (18): AFDN, DLG3, FRMPD4, GIPC1, HTRA1, LNX2, MAST2, NHERF1, NHERF4, PARD3, PARD3B, PDZD2, PDZK1, PTPN13, RADIL, RGS3, RHPN2, SNX27
